Paper: PMC9411560
Gene lists read by software from the paper's tables and supplementary files (Rummagene). Names were converted to human gene symbols, whatever the organism studied; row order is not kept.

Column: 41598_2022_Article_18766.nxml--Gene_within_which_the_SNVs_reside_or_genes_they_target
Caption: thirteen prioritized variants along with the underlying genes in vitiligo as represented in Table **4**  Functional annotation of the thirteen prioritized variants along with the underlying genes in vitiligoMTHFRCBSSOD3CATNOTCH4CDK5RAP1RNASET2PMELThis protein is involved in the pathway of sulfur metabolism, which catalyses the oxidation of sulphite to sulphate. It is localised in the intermembrane space of mitochondria, thus, change in SUOX might indicate oxidative stress and mitochondrial dysfunctionREREFGFR1OPCCR6 binds to CCL20 and subsequently transduces a signal by increasing the intracellular calcium ion levels. Although CCL20 is its major ligand it can also act as a receptor for non-chemokine ligands such as beta-defensins. The ligand-receptor pair CCL20-CCR6 is responsible for the chemotaxis of dendritic cells (DC), effector/ memory T-cells and B-cells and plays an important role at skin and mucosal surfaces under homeostatic and inflammatory conditions, as well as in pathology, including cancer and various autoimmune diseasesIKZF4
Genes (12): CCR6, CDK5RAP1, PMEL, RERE, CBS, RNASET2, IKZF4, CAT, SOD3, NOTCH4, MTHFR, CEP43

Column: 41598_2022_Article_18766.nxml--Potential_connection_with_vitiligo
Genes (8): MTHFR, SOD3, NOTCH4, PMEL, RNASET2, IKZF4, CDK5RAP1, RERE

Column: 41598_2022_18766_MOESM3_ESM.xlsx-A6_Target_loci_of_SNVs-Unnamed_1
Caption: Supplementary Information 3
Genes (7): UBE2E2, MIS12, RNF175, DERL2, NUP88, NLRP1, MUC19

Column: 41598_2022_18766_MOESM3_ESM.xlsx-A7_cellbased_evidence-Unnamed_1
Caption: Supplementary Information 3
Genes (6): NLRP1, MUC19, UBE2E2, RNF175, DERL2, MIS12

Column: 41598_2022_18766_MOESM4_ESM.xlsx-S1-Unnamed_5
Caption: Supplementary Information 4
Genes (111): NR1H3, BCHE, MUC19, DEFB1, UBASH3A, HLA-DRB1, CDH1, ARID5B, ZNF410, MYOM3, TLR2, PLB1, RNF39, HLA-DQB1, BACH2, VEGFA, SH2B3, RNASET2, IFIH1, CLNK, IFNAR2, IL20RB, HLA-A, SLC1A2, SAMD4B, DEF8, IKZF4, BTNL2, LPP, CDK5RAP1, CXCR5, SLC16A7, NPY, HLA-F, CCDC22, IL1B, UBE2E2, DDR1, LTA, NR1H4, NOTCH4, IFNG, DNAH5, AOPEP, MTHFR, AAAS, TLR7, AHR, VDR, RAB5C, C4orf54, HLA-DQA1, IL1RAPL1, SLA, HLA-G, C1QTNF6, CPVL, IL2RA, PLCB3, MYG1, AUTS2, RALY, TLR6, GSTP1, FARP2, ZMIZ1, IL20RA, PTPRC, SOD2, RERE, SOD1, CD44, IL2RB, IL1A, STRN3, TLR10, PTPN22, TYR, TNF, CAT, CASP7, IFNL1, IL22RA1, IRF4, GZMB, IFNE, TG, TEF, GLT8D2, G6PD, SMOC2, PSMB8, TNFRSF11A, TICAM1, TOB2, PSMB9, PPP3CA, FOXP1, FOXO3, PPP4R3B, NEK6, NLRP1, CTLA4, UVRAG, MC1R, HERC2, APEX1, MC4R, ZNF888, TLR4, NUDCD3

Column: 41598_2022_18766_MOESM4_ESM.xlsx-S2_GWAS-Unnamed_5
Caption: Supplementary Information 4
Genes (52): CASP7, IL2RA, DNAH5, HERC2, DEF8, PPP4R3B, SMOC2, TEF, NEK6, PPP3CA, TICAM1, RALY, STRN3, RERE, C1QTNF6, HLA-A, TYR, IKZF4, UBASH3A, IL1RAPL1, GLT8D2, SH2B3, TNFRSF11A, ARID5B, RNASET2, CLNK, PTPRC, SLC16A7, IRF4, TOB2, TG, MUC19, C4orf54, UBE2E2, BTNL2, ZMIZ1, FOXP1, PLB1, FARP2, IL2RB, SLA, BACH2, RNF39, RAB5C, LPP, ZNF888, CPVL, PLCB3, GZMB, SLC1A2, CD44, MC1R

Column: 41598_2022_18766_MOESM4_ESM.xlsx-S3_CGAS-Unnamed_4
Caption: Supplementary Information 4
Genes (62): IL1A, AHR, IFNG, TLR4, SOD2, LTA, BCHE, CLNK, IKZF4, CXCR5, CDH1, DEFB1, CDK5RAP1, AOPEP, NR1H3, IFIH1, SOD1, MC4R, CCDC22, MYG1, TLR6, HLA-DRB1, AUTS2, TNF, SAMD4B, PTPN22, CAT, NUDCD3, NPY, IL20RA, PSMB9, TLR10, FOXO3, GSTP1, VDR, MTHFR, IL1B, NOTCH4, APEX1, IFNL1, MYOM3, HLA-DQA1, IFNE, IFNAR2, VEGFA, HLA-G, TLR2, TLR7, ZNF410, PSMB8, UVRAG, CTLA4, NR1H4, NLRP1, HLA-F, DDR1, IL22RA1, AAAS, HLA-DQB1, IL20RB, G6PD, BTNL2

Column: 41598_2022_18766_MOESM4_ESM.xlsx-S4_NON-SYN_1-Unnamed_1
Caption: Supplementary Information 4
Genes (36): LTA, BCHE, PTPN22, ZNF888, G6PD, IFIH1, CCDC22, IL22RA1, IL20RA, MTHFR, TYR, STRN3, IFNL1, MUC19, APEX1, TLR7, FARP2, DDR1, GZMB, DNAH5, C4orf54, VDR, AHR, CASP7, PSMB9, NPY, BTNL2, PLB1, SOD2, C1QTNF6, GLT8D2, IFNAR2, CPVL, SLC16A7, GSTP1, SOD1

Column: 41598_2022_18766_MOESM4_ESM.xlsx-S6_SYN_1-Unnamed_2
Caption: Supplementary Information 4
Genes (14): VDR, NOTCH4, HLA-DRB1, SLC16A7, CAT, NR1H4, SOD1, DDR1, TLR10, IL1B, BTNL2, SOD3, CDK5RAP1, ERCC1

Column: 41598_2022_18766_MOESM4_ESM.xlsx-S10_NON-CODING_3-Unnamed_1
Caption: Supplementary Information 4
Genes (79): G6PD, SUOX, FAM3A, MAP3K12, RERE, ITGB7, H2BC5, TNS2, TEF, CASP7, RARG, MYG1, GIT2, MED25, IL24, TUT1, CEP43, FLNA, TG, BCL2L12, ACO2, PTOV1, PFDN5, TST, RPS6KA2, RPL41, UBL4A, DNAJC14, CSAD, CAT, IKZF4, RAB5B, TLR6, DGKA, CDK2, PFKFB3, ESYT1, WDR74, FUZ, SRD5A1, PRR12, ZC3H10, TOB2, RPS11, ATP6AP1, SMOC2, RPS26, RNASET2, IKBKG, PYM1, NFE2L2, PHF5A, HNRNPA3, RPL10, PMEL, AAAS, AGPS, GDI1, IRF3, IL20, NLRP1, NSUN2, IL1B, TBC1D17, TARBP2, PRMT1, AKT1S1, SLC29A3, CD63, UBE2S, C1QTNF6, ORMDL2, ZNF740, NOSIP, DNASE1L1, MPST, NUP214, PDE11A, SLC10A3

Column: 41598_2022_18766_MOESM4_ESM.xlsx-S11_NON-CODING_4-Unnamed_1
Caption: Supplementary Information 4
Genes (33): IL1A, IL37, IL1RN, F8A1, IL36B, TNFRSF13C, IKZF4, NUP88, RNASET2, CEP43, TLR6, ESPL1, LAGE3, CAT, DESI1, CASP7, SUOX, RPS11, PLXNA3, RERE, RANGAP1, FAM114A1, SCAF1, UBL4A, IL36RN, NFE2L2, ZC3H10, MEI1, PMM1, PRR13, RPS26, FAM3A, PRRG2

Column: 41598_2022_18766_MOESM4_ESM.xlsx-S12_NON-CODING_5-Unnamed_1
Caption: Supplementary Information 4
Genes (98): TEF, RANGAP1, FLNA, TNS2, PYM1, AAAS, TLR6, ESYT1, IL20, FAM114A1, RARG, UBE2S, PRR12, TUT1, PFKFB3, PMEL, G6PD, RERE, IKZF4, PDE11A, TARBP2, MAP3K12, PHF5A, CSAD, GIT2, NOSIP, PMM1, RNASET2, CD63, NUP214, DNASE1L1, IL36RN, SLC10A3, BCL2L12, NLRP1, IL1RN, IL1B, SMOC2, IL24, H2BC5, ACO2, ITGB7, IL36B, NUP88, TST, ZNF740, DESI1, SRD5A1, WDR74, RPL41, MPST, LAGE3, SLC29A3, RPS11, DGKA, ATP6AP1, FUZ, F8A1, NSUN2, C1QTNF6, MYG1, PRRG2, IKBKG, IL1A, TOB2, SCAF1, IL37, TG, AKT1S1, PLXNA3, RAB5B, FAM3A, MED25, TBC1D17, IRF3, RPS26, CASP7, TNFRSF13C, PRR13, CDK2, HNRNPA3, ZC3H10, DNAJC14, PRMT1, GDI1, SUOX, MEI1, RPL10, UBL4A, CAT, NFE2L2, RPS6KA2, AGPS, ORMDL2, CEP43, PTOV1, ESPL1, PFDN5

Column: 41598_2022_18766_MOESM4_ESM.xlsx-S14_Prioritized-Unnamed_3
Caption: Supplementary Information 4
Genes (12): TOB2, CLNK, MC1R, SLA, IFIH1, BACH2, CD44, FOXP1, SH2B3, CD80, IKZF4, CASP7

Column: 41598_2022_18766_MOESM4_ESM.xlsx-S14_Prioritized-Unnamed_4
Caption: Supplementary Information 4
Genes (180): GABARAPL2, MEFV, TICAM1, IFNA1, IFNA10, CXCL3, ANTXR1, DEFB4B, JAK1, MAP3K7, NLRX1, MAPK9, STAT2, ANTXR2, TAB2, PLCB1, TP53BP1, CXCL2, TRAF2, BCL2L1, IFNA7, TRAF6, PLCB3, BIRC2, NLRP7, ATG16L1, GBP5, IRF7, IFNA2, DEFA5, ITPR1, ERBIN, NFKBIA, RNF31, VDAC2, TRPM7, NAMPT, PYDC2, VDAC1, CASP4, GBP7, CCL5, NEK7, CASP12, MAPK1, IFNAR1, CASP8, OAS3, FADD, IFNA14, IFNB1, CCL2, OAS1, DEFA1B, RIPK1, GABARAP, BCL2, NFKBIB, CARD6, BIRC3, TANK, NOD2, TLR4, PKN1, ATG5, NOD1, CARD8, CTSB, MAVS, DEFA3, GSDMD, MAPK12, IKBKE, PYDC5, PANX1, YWHAE, ITPR3, IFNAR2, PLCB4, GBP1, CASP5, GBP4, NLRP3, DEFB103A, TRAF5, NFKB1, TNF, MAPK11, MYD88, RBCK1, TYK2, IFNA5, CYBB, HSP90AA1, FEN1, ATG12, CXCL1, NLRP1, CHUK, DEFA6, TAB1, XIAP, CYBA, NLRP12, GBP2, RELA, PSTPIP1, MAPK14, TRPM2, TXNIP, IFNA13, RIPK3, TXN, IKBKB, SUGT1, SHARPIN, ITPR2, CARD18, CARD9, TNFAIP3, IRAK4, GBP3, NAIP, TAB3, TXN2, DEFB103B, JUN, BRCC3, HSP90AB1, CASR, P2RX7, STING1, CARD16, NLRP6, PYDC1, PYCARD, IFNA21, CXCL8, IFNA4, IFNA16, AIM2, MAPK8, PKN2, IL18, DEFA4, DEFB4A, MAPK13, NLRC4, MFN2, RHOA, PLCB2, CASP1, CAMP, DNM1L, IKBKG, IFNA8, IFI16, TRPV2, GPRC6A, TRAF3, DEFA1, IL6, GABARAPL1, TRIP6, OAS2, IRF9, IFNA17, VDAC3, DHX33, MAPK3, IRF3, IFNA6, RNASEL, RIPK2, MAPK10, IL1B, MCU, PRKCD, STAT1, TBK1

Column: 41598_2022_18766_MOESM4_ESM.xlsx-S15_STRING_0_4-Unnamed_1
Caption: Supplementary Information 4
Genes (185): IKBKE, NAMPT, SUOX, GBP1, HSP90AB1, MAPK3, STAT1, GABARAPL1, ITPR1, DEFB4A, DEFA1, MEFV, CCR6, RNASEL, IFNA7, IFNA16, TNF, GPRC6A, OAS2, TAB2, P2RX7, IRF3, JAK1, NEK7, NLRP12, MAPK14, TICAM1, CYBA, VDAC2, SOD3, IFNAR2, PLCB3, CASP7, MTHFR, MC1R, SHARPIN, GBP2, PLCB4, RIPK1, IFNAR1, CASP4, TRAF2, DEFB4B, IFNA14, TRPV2, MAPK9, ATG5, PYDC1, CXCL2, VDAC1, IFNA6, DEFA5, DEFA1B, NLRP1, CARD6, MCU, DEFA6, IL6, IRF7, TAB3, CASP5, HSP90AA1, IFNA2, ATG16L1, CASP8, IRF9, IRAK4, PYCARD, RBCK1, TRPM7, BCL2L1, GABARAPL2, DNM1L, RIPK3, SH2B3, IFNA8, IFIH1, OAS1, ITPR2, RELA, PRKCD, ITPR3, CXCL1, BIRC2, GBP3, RIPK2, GBP7, ERBIN, IKBKG, RNASET2, IFI16, IFNA1, CAMP, DEFA3, CYBB, BCL2, FOXP1, DHX33, TYK2, TRPM2, IL18, CCL2, TANK, PYDC2, TXN, MAPK8, IFNA13, CD44, CASP1, TP53BP1, DEFA4, CBS, NLRP3, GBP4, TXNIP, MAPK10, VDAC3, MAPK11, TRIP6, TLR4, JUN, CARD9, XIAP, CD80, NFKB1, IFNB1, BIRC3, IFNA21, NFKBIA, MAPK13, MFN2, TNFAIP3, PKN2, TRAF3, SUGT1, NLRX1, NFKBIB, CHUK, RNF31, NAIP, DEFB103B, TRAF6, NOD2, CARD8, MYD88, TRAF5, PLCB1, OAS3, NLRP7, PMEL, NOD1, PANX1, MAP3K7, GSDMD, TBK1, RHOA, PKN1, DEFB103A, IKBKB, FADD, IFNA4, IL1B, GABARAP, CARD18, NLRC4, NLRP6, MAPK12, GBP5, TXN2, IFNA17, PLCB2, CTSB, CXCL3, IFNA5, TAB1, ANTXR2, CXCL8, STAT2, YWHAE, NOTCH4, CCL5, MAPK1, MAVS, PSTPIP1, CAT
